Source: Rummagene, which extracts columns of genes from supplementary tables. Genes are given as human symbols even where the study used another organism, and not in the table's order.

Genes (2087): A1CF, A2ML1, AAMP, ABCA10, ABCA12, ABCA3, ABCA6, ABCA7, ABCA9, ABCB1, ABCB4, ABCB6, ABCC10, ABCC11, ABCC3, ABCC6, ABCC9, ABCD2, ABHD3, ABI2, ABLIM3, ABRA, ACAA2, ACAN, ACKR5, ACOT9, ACP3, ACRBP, ACSM4, ACTBL2, ACTRT1, ACVRL1, ADAD1, ADAM12, ADAM19, ADAM22, ADAM30, ADAM7, ADAM9, ADAMTS12, ADAMTS7, ADCY3, ADCY4, ADCY6, ADCY8, ADGRB3, ADGRD1, ADGRE5, ADGRF4, ADGRG4, ADGRG7, ADGRL2, ADGRL3, ADH6, ADNP, ADORA2B, ADRB2, ADSL, AFF2, AFM, AGAP6, AGBL1, AGFG2, AGK, AGL, AGO1, AGPAT4, AGXT2, AHCYL1, AHNAK, AHNAK2, AIFM3, AIM2, AKAP14, AKAP6, AKNA, AKNAD1, AKR1C2, AKR1C4, ALAS2, ALB, ALDH1A2, ALDH1L1, ALDH8A1, ALDH9A1, ALMS1, ALOX12B, ALPK1, ALPK2, ALPK3, AMER1, AMER3, AMPH, ANGPT2, ANGPTL6, ANKHD1-EIF4EBP3, ANKRD12, ANKRD13C, ANKRD30A, ANKRD35, ANKS6, ANO3, ANO5, ANOS1, ANPEP, ANTXR1, ANXA10, ANXA13, ANXA5, AOC1, AOC2, AOC3, AP1G2, AP2A1, AP2M1, APC, APCS, APEH, APOB, AQP12B, ARAF, ARAP2, ARFGEF1, ARGFX, ARHGAP15, ARHGAP22, ARHGAP24, ARHGAP28, ARHGAP30, ARHGAP35, ARHGAP36, ARHGAP45, ARHGAP5, ARHGEF15, ARHGEF37, ARID3B, ARID4A, ARID4B, ARL10, ARL13A, ARL14EP, ARMCX5-GPRASP2, ARPC3, ARSI, ASB16, ASB17, ASH1L, ASIC1, ASIC3, ASNS, ASNSD1, ASPM, ASTN1, ATAD3A, ATAD5, ATF2, ATF7, ATP10B, ATP11B, ATP13A4, ATP1A1, ATP2B3, ATP4A, ATP5F1C, ATP5MF-PTCD1, ATP6AP1, ATP6V0A4, ATP6V0D1, ATP7B, ATP8A1, ATP8A2, ATP8B4, ATP9B, ATR, ATRNL1, ATRX, AUTS2, AXDND1, AXIN2, B2M, B3GALNT2, B9D2, BACE1, BAG5, BAZ1A, BBX, BCL9L, BCLAF1, BCOR, BFSP1, BICD1, BIRC2, BIRC3, BIRC6, BIVM-ERCC5, BLM, BLTP1, BLTP2, BMP15, BMP2K, BMPER, BMPR2, BMS1, BNIP5, BOD1L1, BOLA1, BPIFA3, BPTF, BRD8, BRINP2, BRPF3, BRWD1, BRWD3, C11orf42, C1QTNF1, C1RL, C1orf146, C1orf174, C2CD2L, C2CD3, C2CD5, C2orf15, C4BPB, C6orf15, C7, CA1, CA4, CABS1, CACNA1A, CACNA1B, CACNA1C, CACNA1D, CACNA1S, CACNB4, CAD, CALCR, CAMK2B, CAMKV, CAMTA1, CAPN13, CAPN15, CAPN3, CAPN9, CAPRIN2, CAPS2, CAPZA1, CAPZA3, CARD6, CASKIN1, CASP1, CASQ1, CASQ2, CASZ1, CC2D2A, CCDC148, CCDC158, CCDC60, CCDC69, CCDC7, CCDC88A, CCDC89, CCDC90B, CCNA1, CCNF, CCR1, CCT6B, CD163L1, CD180, CD37, CD74, CD8A, CDC123, CDC42BPA, CDC42EP3, CDC6, CDCA7L, CDCP1, CDH10, CDH16, CDH18, CDH2, CDH23, CDH4, CDH6, CDH7, CDK13, CDK15, CDK5RAP2, CDKAL1, CDKL5, CDKN1A, CDKN1B, CDR2, CDYL, CEACAM18, CEACAM20, CEACAM8, CEBPE, CELA3B, CELF1, CELF3, CEMIP2, CENPF, CENPO, CEP131, CEP170, CEP192, CEP350, CEP57L1, CEP70, CEP76, CEP95, CES1, CES3, CES5A, CFAP107, CFAP46, CHAF1A, CHAMP1, CHCHD3, CHD4, CHD7, CHD8, CHM, CHRM2, CHRNA10, CHST10, CHST2, CHST9, CIDEA, CIITA, CKAP5, CLCN5, CLCNKA, CLDN16, CLDN17, CLIC6, CLIP3, CLOCK, CLTC, CLUH, CLVS1, CNDP2, CNGB1, CNIH4, CNKSR1, CNN2, CNNM2, CNOT11, CNOT2, CNOT3, CNTN1, CNTN3, CNTNAP2, CNTNAP5, COG8, COL11A2, COL14A1, COL15A1, COL16A1, COL17A1, COL1A2, COL22A1, COL27A1, COL28A1, COL3A1, COL4A4, COL4A5, COL5A2, COL5A3, COL6A6, COL7A1, COL8A2, COL9A1, COL9A3, COPB2, CORIN, CORO7-PAM16, CPA1, CPAMD8, CPB1, CPEB1, CPLX1, CPLX4, CPNE9, CPSF1, CPXCR1, CRACD, CRB1, CRBN, CREBBP, CREBL2, CRIPTO, CRISPLD1, CRNN, CRTAC1, CRTC2, CRX, CRYBA2, CSF3, CSMD1, CSMD3, CSRP2, CST2, CST4, CST7, CTCFL, CTNNA2, CTR9, CUBN, CUL5, CUL9, CUX1, CUX2, CX3CR1, CXCR4, CXorf66, CYP11B1, CYP4F12, CYP4F2, CYP4Z1, CYP51A1, CYRIA, CYSLTR1, CYTH4, DAB2, DACH2, DAPK1, DAPK2, DBH, DCAF1, DCAF12L2, DCAF4, DCAF8L1, DCDC1, DCHS1, DCK, DCLK2, DCLRE1A, DCSTAMP, DCTD, DCTN1, DCUN1D1, DDHD1, DDX1, DDX21, DDX42, DDX49, DDX53, DDX56, DDX59, DEFB106A, DEFB114, DELE1, DENND11, DENND1C, DENND2A, DENND6A, DEPDC5, DGAT2L6, DGKA, DGKD, DGKE, DGKH, DGKI, DHDDS, DHX29, DHX32, DHX34, DHX37, DIAPH2, DIP2B, DIP2C, DIPK2A, DISP1, DKK2, DLG2, DLG5, DLGAP1, DLST, DMD, DNAAF11, DNAAF19, DNAH1, DNAH10, DNAH3, DNAH5, DNAH8, DNAH9, DNAJC14, DNASE2B, DNM1L, DOC2A, DOCK11, DOCK4, DOP1A, DPH2, DPP10, DPP4, DRAM2, DRC1, DRG2, DSCAML1, DSG3, DSG4, DTNB, DTNBP1, DUOXA1, DYNAP, DYNC1H1, DYSF, DZIP1, EAPP, ECI1, ECM1, EDN1, EDRF1, EFCAB6, EFHC1, EGFL6, EID3, EIF2AK3, ELF4, ELOA, ELOA2, ELOVL3, ELOVL4, ELP3, EMILIN1, ENAM, ENC1, ENPP1, ENPP6, ENTHD1, ENTR1, EP400, EPB42, EPHB6, EPHX1, EPHX2, EPN3, EPS15L1, EPS8L3, ERBB3, ERBB4, ERCC4, ERCC6L, ERG, ERGIC3, ERICH6, ERLEC1, ERMARD, ESR1, ETS2, ETV3L, ETV7, EVL, EVPL, EXOC2, EXOC3L1, EXOG, EXOSC2, EXTL3, EZHIP, F2, F8, FAM107A, FAM120B, FAM124A, FAM135B, FAM13A, FAM167B, FAM171A1, FAM171B, FAM180A, FAM184A, FAM187B, FAM194C, FAM217A, FAM217B, FAM220A, FAM47A, FAM47C, FANCM, FAP, FARP1, FASTKD1, FAT1, FAT3, FBH1, FBLN2, FBLN5, FBP1, FBXL13, FBXL17, FBXL2, FBXL7, FBXO10, FBXO24, FBXO34, FBXW10, FBXW2, FCGRT, FCHO1, FCMR, FCRL4, FCRL5, FCRL6, FGA, FGD1, FGD4, FGF2, FGF23, FH, FHIP1B, FHL5, FIGNL1, FIP1L1, FKBP15, FKBP1B, FKBP3, FLACC1, FLNA, FLNB, FLNC, FLRT1, FLT1, FMN1, FMN2, FMO4, FN1, FNBP1, FOCAD, FOSL2, FOXA2, FOXD4, FOXI1, FOXO3, FOXO4, FOXP3, FREM2, FRMD6, FRMPD4, FRS2, FRS3, FSCN3, FSD2, FSIP1, FSTL5, FUT2, FZD6, GABBR2, GABPA, GABRE, GAL3ST3, GALNT1, GALNT18, GALNT2, GALNTL5, GARNL3, GATA1, GBA3, GBF1, GBP2, GBP5, GC, GDNF, GFAP, GFI1, GFOD1, GFRA1, GFRA3, GGCX, GHRHR, GIMAP2, GIMAP8, GJA4, GJA8, GJB3, GLI2, GLIS3, GLTP, GLYATL2, GM2A, GMEB2, GMPR2, GNAS, GNB4, GNLY, GNPAT, GON4L, GORASP1, GPAA1, GPAM, GPAT3, GPC3, GPC5, GPER1, GPR101, GPR139, GPR149, GPR156, GPR19, GPR37, GPR4, GPR55, GPR85, GPRC6A, GRAMD4, GRHL3, GRIA4, GRID1, GRIK2, GRIK3, GRIN2C, GRIN3B, GRINA, GRK4, GRWD1, GRXCR1, GSTA4, GSTCD, GTF2F2, GTF2H2, GTF3C1, GTF3C3, GUCY1A1, GUCY2C, GUK1, GUSB, GYS2, H1-6, H2AC11, H2AC15, H2AX, H2BC21, H4C13, H6PD, HACE1, HAND1, HAPSTR1, HBS1L, HCFC1, HCLS1, HCN1, HCN4, HDAC1, HDAC11, HDAC6, HEATR5A, HECTD4, HECW1, HECW2, HEPACAM2, HERC4, HEXB, HEXIM1, HHATL, HHIPL2, HIC2, HID1, HIPK2, HIPK3, HIRA, HIVEP2, HIVEP3, HJURP, HK2, HKDC1, HLA-DOB, HMCN1, HMGB1, HNF4A, HNRNPA1L2, HNRNPA3, HNRNPM, HNRNPU, HORMAD1, HOXA11, HOXA7, HOXC11, HOXC8, HPGDS, HPSE2, HRC, HS3ST1, HSD17B8, HSD3B1, HSF1, HSPA12B, HSPA1L, HSPA6, HSPG2, HTR1A, HTR2A, HTR3E, HTRA3, HUNK, HYDIN, HYI, IAPP, ICAM5, ICE1, IDO2, IER3, IFFO1, IFI44, IFNA14, IFNA5, IFNL2, IGDCC3, IGFBP1, IGFN1, IGSF1, IGSF10, IGSF22, IGSF3, IKZF2, IKZF3, IL10, IL1RAPL1, IL20RA, IL20RB, IL23R, ILDR2, INA, INPP5D, INPP5F, INSM2, INSRR, INSYN1, INTS9, INTU, IQCK, IQGAP3, IQUB, IRAG1, IRAK1, IRS1, IRS4, ITGA11, ITGA8, ITGAX, ITGB4, ITIH1, ITIH5, ITK, ITPKC, ITPRIP, ITSN2, IVD, IZUMO1, IZUMO2, JADE3, JAK3, JAKMIP1, JAM2, JAM3, JCAD, JMJD1C, JRK, JUP, KALRN, KANK1, KAT6A, KAZN, KBTBD6, KCNA10, KCNA3, KCNA5, KCNC1, KCND2, KCNH1, KCNH3, KCNH4, KCNH7, KCNK10, KCNK13, KCNK3, KCNK5, KCNK9, KCNN1, KCNN2, KCNQ5, KCNS2, KCNT2, KCNU1, KDM4D, KDM6B, KDM7A, KEL, KHDRBS2, KIAA0319, KIAA1217, KIAA1549, KIF11, KIF17, KIF18A, KIF20A, KIF24, KIFC1, KLF10, KLF11, KLF15, KLHL11, KLHL34, KLHL40, KLHL6, KLK3, KLRC1, KLRF1, KMT2A, KMT2C, KMT2D, KMT2E, KMT5B, KPNA2, KPNA6, KPRP, KPTN, KREMEN2, KRT19, KRT35, KRT6A, KRT72, KRTAP12-3, KRTAP13-1, KRTAP5-8, KSR2, KYNU, L1TD1, L3MBTL4, LACC1, LAMA1, LAMA2, LAMA3, LAMB1, LAMB3, LAMB4, LAMC1, LAMP1, LANCL2, LATS1, LCE5A, LCOR, LCP2, LCT, LCTL, LECT2, LENEP, LENG8, LGALS4, LILRA2, LILRB1, LILRB2, LILRB3, LIMS1, LINS1, LIPI, LMNA, LMNTD1, LMTK2, LNX1, LNX2, LOXL4, LPAR4, LPCAT3, LPIN1, LPIN2, LPO, LPXN, LRATD2, LRCH3, LRCH4, LRGUK, LRIT3, LRP12, LRP4, LRRC10, LRRC15, LRRC23, LRRC41, LRRFIP1, LRRIQ4, LRRK2, LTA4H, LTBP1, LTBR, LTF, LTN1, LVRN, LY75, LYST, LZTS1, M1AP, MACF1, MACROD2, MAGEA11, MAGEC3, MAGI1, MAGI2, MAN1A1, MAN2B1, MANEA, MAP3K1, MAP3K15, MAP4, MAP7D3, MAPKAP1, MARCHF10, MARCHF2, MARCHF4, MARK2, MARS1, MAST2, MAST4, MATN2, MATN4, MBD5, MBL2, MBTD1, MC3R, MCAM, MCF2, MCM10, MCM2, MCM6, MCM7, MCMBP, MCTP2, MDM4, ME1, MED12, MED12L, MED13L, MED16, MELK, MEST, MFF, MFN1, MFSD6, MFSD6L, MIA2, MIB1, MID2, MINDY3, MKI67, MKKS, MKRN3, MLLT10, MMP13, MMP15, MMP17, MMRN1, MMUT, MNDA, MORC1, MOS, MOSPD2, MPP3, MPP7, MRGPRD, MRGPRF, MRGPRX3, MROH2B, MRPL4, MRTFA, MRTO4, MS4A2, MTA1, MTCL1, MTCL2, MTFMT, MTM1, MTMR12, MTMR14, MTMR2, MTMR8, MTOR, MTRR, MTTP, MTUS2, MUC13, MUC16, MUC17, MUC3A, MUC5B, MUC7, MUTYH, MVD, MVK, MXRA5, MYBPC1, MYCBP2, MYF5, MYH2, MYH4, MYH7, MYL6, MYLK, MYLK2, MYLK3, MYO15A, MYO18A, MYO18B, MYO1F, MYO6, MYO9B, MYOCD, MYOM2, MYOM3, MZT2A, NAA35, NAA40, NALCN, NALF2, NAV3, NBAS, NBEA, NBN, NCAM2, NCAN, NCAPH2, NCF2, NCKAP1, NCOA1, NCOA3, NCOA6, NCOR1, NCOR2, NDE1, NDUFV3, NEB, NEK1, NELFB, NES, NETO1, NF1, NFATC2, NFIA, NFIC, NGFR, NIBAN1, NID1, NIPBL, NIPSNAP3B, NISCH, NKIRAS1, NLGN4X, NLRP11, NLRP12, NLRP13, NLRP14, NLRP3, NLRP4, NLRP5, NLRP7, NLRP8, NMT2, NNMT, NNT, NOD1, NOL4, NOMO1, NOP16, NOS3, NOTCH1, NOTCH3, NPAS2, NPC2, NPFFR2, NPHP4, NPNT, NR1D2, NR1H4, NR4A1, NR6A1, NRAP, NRAS, NRDC, NRG3, NRROS, NRSN2, NRXN1, NSG2, NT5E, NTAQ1, NTM, NTNG1, NTRK1, NUDT17, NUMB, NUMBL, NUP107, NUP133, NUP155, NUP160, NUP188, NUP210L, NUP35, NUP43, NUP54, NUP85, NUS1, NUTM2F, NXN, NXPE4, OASL, OBSCN, OCA2, ODF2, OIT3, OPN1LW, OR10A7, OR10H5, OR10J1, OR10J5, OR10S1, OR11H12, OR2A4, OR2AK2, OR2F1, OR2G6, OR2L3, OR2M5, OR2T27, OR2T34, OR4A16, OR4C12, OR4C13, OR4C15, OR4D10, OR4D6, OR4D9, OR4K17, OR4N2, OR51A4, OR52D1, OR56B4, OR5A2, OR5AK2, OR5AN1, OR5AR1, OR5AS1, OR5D16, OR5H1, OR5H2, OR5L2, OR5M10, OR5T2, OR5W2, OR6N1, OR7A17, OR7D2, OR8A1, OR8B3, OR8D4, OR8S1, OR8U1, ORC2, OSBPL10, OSBPL11, OSBPL6, OSR2, OSTN, OTOA, OTOF, OTOP2, OTOP3, OXCT1, OXSM, P2RX3, P4HA1, P4HB, PABPC5, PACS2, PADI1, PADI2, PAF1, PAFAH2, PAGE3, PAK1IP1, PAK6, PANX2, PAPLN, PAPPA2, PARN, PARP8, PASD1, PASK, PAX7, PAX8, PBOV1, PBRM1, PCBP1, PCBP2, PCCA, PCDH10, PCDH11X, PCDH15, PCDHA2, PCDHA7, PCDHB11, PCDHB15, PCDHB2, PCDHB3, PCDHB4, PCDHB5, PCDHB6, PCDHB9, PCDHGA3, PCED1B, PCGF2, PCGF3, PCGF6, PCIF1, PCLO, PCOLCE2, PCSK2, PCYOX1L, PCYT2, PDCD1, PDCD11, PDCD7, PDE4A, PDGFRB, PDK2, PDLIM2, PDLIM7, PDS5B, PDZRN4, PEAR1, PEG3, PELI1, PELO, PENK, PER1, PERP, PEX3, PEX5L, PGBD2, PGBD5, PGLYRP1, PGLYRP3, PGM5, PHF2, PHF24, PHF3, PHLDB1, PHLDB2, PHLPP2, PI15, PICALM, PIGK, PIGS, PIK3C2A, PIK3C2G, PIK3R6, PIKFYVE, PITRM1, PKD1L1, PKHD1, PKHD1L1, PKN1, PKP4, PLA1A, PLA2G5, PLA2G6, PLAA, PLAG1, PLCB1, PLCB4, PLCG1, PLCXD3, PLD1, PLD5, PLEKHA4, PLEKHA5, PLEKHG1, PLEKHH2, PLEKHM3, PLOD1, PLPPR1, PLSCR4, PLXNA4, PLXNC1, PNISR, PNLIPRP3, PNMA5, PNP, POC1B, PODXL, PODXL2, POGZ, POLE2, POLN, POMGNT1, POMGNT2, POPDC1, PORCN, POTED, POU2AF2, POU3F4, PPARA, PPARGC1A, PPARGC1B, PPAT, PPBP, PPFIA4, PPM1F, PPP1R10, PPP1R17, PPP1R3A, PPP1R3D, PPP2R3A, PPP2R5D, PRAG1, PRAM1, PRAMEF20, PRAMEF4, PRB2, PRDM16, PRDM2, PRDM7, PRELP, PREX1, PRICKLE1, PRICKLE2, PRKACA, PRKCA, PRKCZ, PRMT5, PRMT8, PROS1, PRPF40A, PRR11, PRRG3, PRSS53, PRUNE1, PRX, PSD4, PSEN2, PSG2, PSMC4, PSMD3, PSMD4, PSMD9, PTGIS, PTK2B, PTPDC1, PTPN13, PTPN3, PTPN4, PTPN5, PTPN7, PTPRD, PTPRF, PTPRG, PTPRH, PTPRK, PTPRM, PTPRO, PTPRR, PTPRZ1, PUM1, PUS7L, PWWP2A, PWWP3A, PWWP3B, PXDN, PXDNL, PXYLP1, PYGL, PYHIN1, RAB3GAP2, RABEP1, RABEP2, RADIL, RADX, RAE1, RALGAPA2, RALY, RANBP3L, RANBP6, RAPGEF6, RASA2, RASAL1, RASGEF1C, RASGRF1, RASIP1, RASL11B, RB1, RBBP4, RBL2, RBM15B, RBM41, RBPJL, RCSD1, RDH13, RECQL, REDIC1, RELN, REP15, RESF1, RET, REXO5, RFPL4B, RFT1, RFTN1, RFX3, RGL2, RGL4, RGS3, RGS4, RGS7, RHAG, RIF1, RIGI, RIMBP2, RIMS1, RIMS2, RIMS4, RIN2, RIOX1, RIPOR3, RIPPLY2, RLF, RLIG1, RMND5B, RNASE3, RNASEL, RNF111, RNF112, RNF139, RNF157, RNF20, RNF207, RNF26, RNFT1, RO60, ROBO1, ROBO2, ROBO3, RORB, RORC, RP1, RP1L1, RPL10L, RPL8, RPS16, RPS9, RRAGD, RRH, RSAD1, RTL8B, RTN1, RTN4, RTN4IP1, RTN4R, RTP3, RUSF1, RWDD1, RXRB, RYR1, RYR2, S100A9, S1PR1, S1PR3, SACK1A, SACS, SALL2, SALL4, SAMD10, SAMD4B, SAPCD1, SARS2, SASS6, SAXO4, SBDS, SBNO1, SCAF4, SCAMP3, SCARA5, SCEL, SCGB2A2, SCLY, SCML2, SCML4, SCN11A, SCN2A, SCN8A, SCYL2, SDC2, SDC3, SDK2, SEC16B, SEC23A, SEC23B, SEC24C, SEC31A, SELENOP, SELP, SEMA3D, SEMA6A, SEMA6C, SENP1, SENP7, SEPHS2, SEPTIN12, SEPTIN14, SERPINA5, SERPINB11, SERPINB12, SETD1A, SETD2, SEZ6L, SFN, SFXN1, SGMS2, SGO2, SH2D1A, SH2D2A, SH3BGRL, SH3PXD2A, SH3TC2, SHANK1, SHC1, SHMT1, SHMT2, SI, SIAH3, SIGLEC1, SIGLEC8, SIK3, SIM2, SIMC1, SIPA1L1, SIRT3, SKIC2, SLA, SLAMF6, SLAMF9, SLC11A1, SLC12A1, SLC12A4, SLC16A11, SLC16A12, SLC16A13, SLC16A7, SLC19A2, SLC1A3, SLC22A10, SLC22A14, SLC22A25, SLC22A5, SLC22A6, SLC22A7, SLC22A8, SLC24A1, SLC24A2, SLC25A14, SLC25A15, SLC25A32, SLC25A48, SLC28A3, SLC2A11, SLC2A13, SLC2A3, SLC2A5, SLC30A3, SLC30A6, SLC32A1, SLC35D3, SLC35G6, SLC37A2, SLC38A11, SLC38A2, SLC38A3, SLC38A5, SLC39A8, SLC41A3, SLC47A2, SLC50A1, SLC5A11, SLC6A17, SLC6A5, SLC6A6, SLC8A3, SLC9A7, SLC9B1, SLC9C2, SLCO1A2, SLITRK1, SLK, SMAP1, SMARCA2, SMARCA4, SMARCC2, SMARCD1, SMC4, SMC6, SMCP, SMG5, SMG6, SMIM29, SMTN, SMTNL1, SMU1, SMURF1, SMYD5, SNAPC3, SNX17, SNX25, SNX29, SORCS1, SORL1, SOX5, SOX6, SPANXN1, SPATA20, SPEN, SPG21, SPIDR, SPNS3, SPOCK3, SPPL3, SPRYD3, SPTA1, SPTB, SPTBN1, SPTBN5, SRA1, SRGAP2, SRP68, SRP72, SRRT, SS18L1, SSH3, SSRP1, SSX7, ST6GAL2, ST8SIA6, STAB2, STARD13, STAT4, STIM1, STIM2, STIP1, STK38, STK38L, STMN2, STXBP5L, STYXL2, SULF2, SULT2A1, SUN5, SUSD5, SUSD6, SYCP2, SYNE1, SYNE2, SYNE3, SYNGAP1, SYNJ1, SYNPO2L, SYTL2, SZT2, TAAR1, TAAR8, TACR3, TAF1, TAF4B, TAF6, TAFA3, TANC2, TAP2, TARDBP, TARS1, TAS2R1, TAS2R30, TAS2R31, TAS2R40, TASOR, TBC1D10B, TBC1D16, TBC1D8B, TBL2, TBPL2, TBX22, TCEAL1, TCF20, TCF23, TCF4, TCP11L2, TDG, TDRD1, TDRKH, TECPR2, TEKT5, TEKTL1, TENM1, TENM4, TEP1, TET1, TEX15, TEX2, TEX55, TFCP2L1, TFRC, TG, TGS1, THBS1, THBS2, THBS3, THBS4, THEMIS, THRAP3, THSD7A, THSD7B, TIAM1, TIAM2, TICRR, TIMM50, TIMM9, TINAG, TJP2, TK1, TLE4, TLN2, TLR9, TM6SF2, TM7SF2, TM9SF4, TMC3, TMC7, TMCC3, TMEM132B, TMEM132D, TMEM139, TMEM164, TMEM168, TMEM176B, TMEM200A, TMEM209, TMEM248, TMEM38A, TMEM39A, TMEM53, TMEM67, TMEM94, TMOD4, TMPO, TMPRSS6, TMPRSS7, TNF, TNK2, TNRC6C, TNS1, TOP2A, TP53, TP53BP2, TP53I3, TPBG, TPCN1, TPH2, TPT1, TPTE2, TRAM1L1, TRANK1, TRAPPC12, TRARG1, TRIM10, TRIM22, TRIM41, TRIM67, TRIM9, TRIP4, TROAP, TRPC3, TRPC5, TRPM1, TRPM4, TRPM6, TRPV2, TRUB2, TSGA13, TSHZ3, TSPAN7, TSPEAR, TSTD2, TTC13, TTC14, TTC21B, TTC3, TTC39C, TTC5, TTL, TTLL13, TTN, TUBB4A, TUBGCP2, TUBGCP6, TULP1, TULP3, TULP4, TWNK, TXLNA, TYK2, TYMP, TYW2, UBA7, UBAP2L, UBASH3B, UBE2O, UBL4B, UBN2, UBQLNL, UBR2, UBR3, UCP2, UGDH, UGGT1, UGT1A8, UGT1A9, UGT2A1, UGT2B4, UGT3A1, UIMC1, UMOD, UNC119, UNC13A, UNC79, UROC1, USH2A, USP15, USP19, USP32, UST, UTP11, UTP20, UTRN, VARS2, VCAN, VCL, VCPIP1, VGLL3, VGLL4, VIM, VIP, VIRMA, VIT, VNN1, VPS18, VPS41, VSIR, VSNL1, VTA1, VTI1A, VWA2, VWC2, VWCE, VWF, WASHC2C, WASHC5, WBP1L, WBP2NL, WDR11, WDR17, WDR37, WDR45, WDR49, WDR53, WDR6, WDR62, WDR7, WDR88, WDTC1, WHRN, WIF1, WNK1, WNK4, WRN, WSCD2, XKR3, XPO4, XPO5, XPO6, XRCC1, XRCC2, YIPF7, YTHDF2, ZAP70, ZBED1, ZBTB2, ZBTB20, ZBTB40, ZBTB41, ZBTB7B, ZC3H10, ZC3H3, ZC3H4, ZC4H2, ZCCHC4, ZCWPW2, ZDBF2, ZDHHC15, ZDHHC18, ZDHHC19, ZFC3H1, ZFHX3, ZFP2, ZFP37, ZFP82, ZFPM2, ZHX3, ZIM3, ZKSCAN1, ZKSCAN2, ZMAT1, ZMAT3, ZMYM2, ZMYM3, ZMYM6, ZNF107, ZNF133, ZNF135, ZNF136, ZNF14, ZNF182, ZNF222, ZNF225, ZNF235, ZNF24, ZNF25, ZNF26, ZNF282, ZNF285, ZNF341, ZNF347, ZNF365, ZNF367, ZNF398, ZNF423, ZNF44, ZNF449, ZNF461, ZNF468, ZNF479, ZNF48, ZNF488, ZNF496, ZNF502, ZNF510, ZNF518A, ZNF532, ZNF536, ZNF583, ZNF608, ZNF641, ZNF646, ZNF649, ZNF654, ZNF665, ZNF675, ZNF691, ZNF772, ZNF774, ZNF777, ZNF786, ZNF79, ZNF793, ZNF804B, ZNF81, ZNF813, ZNF821, ZNF827, ZNF846, ZNF862, ZNF91, ZNF99, ZNFX1, ZNG1F, ZSCAN20, ZSWIM3, ZSWIM8, ZXDC, ZZEF1
Column: Table2.xlsx-Sheet1-Hugo_Symbol; Table2.xlsx-Sheet1-SYMBOL
Caption: Click here for additional data file

Paper: PMC9846244 (part 2 of 4)
